Paper: PMC9872296
Source: Rummagene, which extracts columns of genes from supplementary tables. Genes are given as human symbols even where the study used another organism, and not in the table's order.

Column: 12931_2023_2331_MOESM2_ESM.docx-0-Gene
Caption: steps according to the manufacturer’s instructions. Primer sequences used are listed in Additional file **2**  Additional file 2: Table S1. The primer sequences used in qRT-PCR. Table S2. Primer sequence of IL1R mutant and wild type
Genes (7): COL1A2, TIMP1, COL1A1, MMP3, NLRP3, GSDMD, GAPDH
